Paper: PMC11019182
Gene lists read by software from the paper's tables and supplementary files (Rummagene). Names were converted to human gene symbols, whatever the organism studied; row order is not kept.

Column: mmc1.docx-4-Name
Genes (44): PZP C4BPA MAL KLRB1 MYC TNFRSF17 CACNA1E PDK4 COL4A4 IGLL1 OLFM4 NOG LAIR2 COL5A3 MS4A1 TDRD9 UTS2 NT5E FAM3B LBH CCR7 NELL2 EBF1 MDGA1 CD19 FCER2 GPR183 A2M TCL1A GZMK NRG1 GATM STAP1 DCK S100B TPST1 SH2D1B CD79A CD79B SYTL2 EPHA4 LRRN3 TMEM176B PLEKHG1

Column: mmc1.docx-5-Name
Genes (25): PLP1 GPR183 TF SLN KLK6 SPP1 EGR1 TMEM144 ENPP2 CNDP1 SLC31A2 COL4A5 TCERG1L MOG CLDN11 DOCK5 CLUL1 ST18 DUSP4 UGT8 ABCA8 CAPN3 GPR37 MAG SPON2

Column: mmc1.docx-8-Gene_symbol
Genes (6): PLP1 CLDN11 CD79B MOG CD19 MS4A1
